Paper: PMC4184880
Gene lists read by software from the paper's tables and supplementary files (Rummagene). Names were converted to human gene symbols, whatever the organism studied; row order is not kept.

Column: pone.0109487.s001.xlsx-Sheet1-Primary_Sequence_Name
Caption: in the parental cell line (some RNAs were detected with more than one probe) (**Tables S1**)  Genes Encoding Significantly Altered RNA Expression in MA1 Cells, Related to Figure 2 . We generated a list of genes with significantly altered RNA levels in MA1 cells relative to the RNA levels in the parental cell line as described in Extended Experimental Procedures. The genes are listed in order from the most reduced RNA to the most increased RNA, with fold changes in RNA level and p-values indicated. The MA1 cells were passaged 11 times in glutamine-free medium followed by 5 times in glutamine-containing medium prior to this analysis.(XLSX)  Click here for additional data file
Genes (1788): A2M A2ML1 A4GALT AARD ABAT ABCB6 ABCC11 ABCC3 ABCG1 ABCG2 ABHD8 ABLIM1 ABLIM2 ACADSB ACAN ACBD4 ACER1 ACOT7 ACOXL ACSL5 ACSS1 ACSS3 ACTA2 ACTG2 ACTL8 ACTR3C ACVR1C ADAM19 ADAMTS1 ADAMTS13 ADAMTS14 ADAMTS3 ADAMTS4 ADAMTS5 ADAMTS6 ADAMTS7 ADAMTS9 ADAMTSL3 ADAMTSL4 ADARB2 ADCY1 ADCY4 ADCYAP1 ADGRA2 ADGRE2 ADGRF1 ADGRF4 ADGRG1 ADGRG2 ADGRL2 ADGRL3 ADM ADORA1 ADRA1B ADRB2 ADSS1 AEBP1 AFF3 AGBL2 AGFG2 AGR2 AGT AHNAK2 AHR AHRR AIF1L AIG1 AK3 AK4 AK5 AK9 AKR1B1 AKR1C1 AKR1C3 AKR1C4 ALDH1A3 ALDH1L1 ALDH3B1 ALDH3B2 ALOX15B ALOXE3 ALX4 AMACR AMIGO1 AMOT AMPD3 AMPH AMY1C AMZ1 ANGPT1 ANGPTL4 ANK1 ANK3 ANKAR ANKH ANKRD2 ANKRD31 ANKRD35 ANKRD42 ANO1 ANTXR2 ANXA2 ANXA2R AOC2 AOC3 AOX1 AP3B2 APCDD1L APOBEC3B APOBEC3C APOBEC3D APOBEC3F APOBEC3H APOC1 AQP1 AQP3 AR ARHGAP19 ARHGAP23 ARHGAP4 ARHGAP40 ARHGDIG ARHGEF10L ARHGEF17 ARHGEF37 ARHGEF4 ARHGEF9 ARID3B ARID5B ARK2C ARL14 ARL3 ARL4C ARL9 ARMC12 ARMC9 ARMH1 ARPC4-TTLL3 ARSD ARSG ART3 ASB17 ASB9 ASGR1 ASGR2 ASPHD2 ASPNAT ASPRV1 ATOH8 ATP1B1 ATP2A1 ATP2A3 ATP6V0A4 ATP6V0D2 ATP6V1B1 ATP8A2 ATP8B1 ATXN7L1 AVIL AWAT2 AZGP1 B3GAT1 B3GAT2 B3GNT2 BACE1 BAIAP2L2 BBOX1 BBS1 BBS12 BBS9 BCAS4 BCAT1 BCL11A BCL2 BCL2L10 BCL6 BCLAF3 BCO2 BDH1 BDKRB2 BEGAIN BEND7 BEST1 BEST2 BET1 BEX1 BEX2 BEX3 BGN BIK BMAL1 BMAL2 BMF BNC2 BNIP3 BRAF BRIX1 BRSK2 BSCL2 BSN BSND BSPRY BTBD9 BTG2 BTNL2 C10orf67 C11orf86 C11orf96 C12orf75 C14orf132 C15orf62 C16orf54 C16orf86 C17orf67 C19orf18 C19orf67 C1R C1S C1orf21 C1orf226 C3 C3orf18 C3orf80 C4B C5AR1 C5AR2 C5orf34 C6orf118 C8orf48 CA11 CA12 CA8 CAB39L CABP1 CABP7 CACFD1 CACHD1 CACNA2D1 CACNG3 CADM3 CAGE1 CALB1 CALCA CAMK1 CAMK1D CAPN3 CAPN5 CAPN6 CAPN8 CAPS2 CAPSL CAPZA2 CARD16 CASP1 CATSPER2 CATSPERZ CAV2 CBR4 CBS CBX6 CCDC110 CCDC136 CCDC149 CCDC169 CCDC180 CCDC30 CCDC69 CCDC92 CCL26 CCL3L3 CCL5 CCN5 CCND1 CCPG1 CCR2 CCS CCT6B CD14 CD163 CD163L1 CD164L2 CD22 CD274 CD2BP2 CD302 CD52 CDADC1 CDC42BPG CDH11 CDH7 CDKL3 CDKL5 CDKN1C CDON CDT1 CDX2 CEACAM1 CEBPA CEBPE CEMIP CEMIP2 CENPN CES1 CES4A CFAP300 CFAP36 CFAP57 CFAP69 CFAP70 CFAP92 CFB CFD CFH CFHR3 CFI CGNL1 CH25H CHAC1 CHADL CHAT CHDH CHI3L1 CHRDL1 CHRDL2 CHRFAM7A CHRM2 CHRM3 CHRNA7 CHRNA9 CHRNB2 CHST11 CHST6 CHSY3 CIITA CLBA1 CLCN4 CLCNKA CLDN1 CLDND2 CLIC4 CLPSL1 CLSPN CLSTN2 CLTRN CLU CLYBL CMPK2 CNKSR2 CNR1 CNTNAP3 CNTNAP3B COG5 COL11A2 COL12A1 COL13A1 COL18A1 COL1A1 COL24A1 COL25A1 COL27A1 COL4A5 COL5A3 COL6A3 COL8A1 COL9A2 COL9A3 COPZ2 CORO2A COTL1 COXFA4L3 CPAMD8 CPEB3 CPLX1 CPPED1 CPQ CPSF4L CPT1C CPZ CRACDL CRAT CREG2 CRELD1 CRHR1 CRIP1 CRIP2 CRISPLD2 CRMP1 CRTC1 CRYAB CRYGC CRYGN CRYZ CSF1 CSF2 CSF2RB CSGALNACT2 CSKMT CSPG4 CST11 CST6 CST7 CSTPP1 CTSD CTSF CTSO CTTNBP2 CWH43 CXCL8 CXCR2 CXCR3 CXCR4 CXCR6 CYB5R5 CYBRD1 CYFIP2 CYP19A1 CYP1B1 CYP27A1 CYP27C1 CYP2J2 CYP4B1 CYP4F11 CYP4X1 CYP4Z1 CYP7B1 CYRIA CYTH4 D2HGDH DAB2IP DACT1 DACT2 DAP DAPL1 DAPP1 DBF4 DCAF5 DCD DCLK1 DCN DDX25 DEF8 DENND2B DENND3 DENND6B DEPTOR DHDDS DHRS2 DHX58 DIO2 DIPK2B DISC1 DLC1 DLEC1 DLG2 DLG5 DLL1 DLL3 DLX3 DLX4 DMBT1 DMD DNAAF11 DNAH1 DNAH17 DNAH5 DNAI1 DNAJC18 DNAJC21 DNAJC22 DNAJC28 DNAJC4 DNHD1 DNM3 DOCK8 DOK2 DOK7 DOP1A DPF3 DPYD DRD4 DRD5 DSG3 DUOX1 DUS4L DUSP1 DUSP2 DUSP4 DUSP5 DYRK3 EBF1 ECM2 EDIL3 EDN2 EDNRA EEPD1 EFCAB3 EFEMP1 EFHB EFHD2 EFNA2 EFNA5 EGR4 EHHADH EIF4E3 EIF4EBP1 ELAPOR2 ELF3 ELFN2 ELOVL2 EML5 EML6 EMX2 ENC1 ENHO ENOX1 ENPP4 ENPP5 ENTREP1 EOMES EPAS1 EPB41L2 EPB41L4A EPB41L5 EPDR1 EPHA10 EPHA4 EPHB2 EPHB6 EPHX2 EPPIN-WFDC6 ERC2 ERICH5 ERO1B ESR1 ETFBKMT ETNK2 ETV1 EVPLL EXOC3L4 EXTL1 EYA3 EYS F13A1 F2R F3 FAAH2 FADS3 FAM107B FAM124A FAM149B1 FAM171A1 FAM171B FAM174B FAM181B FAM184A FAM227B FAM234A FAM241A FAM43A FAM47E FAM78A FAM81A FAM9B FAR2 FARP2 FBLN1 FBLN5 FBN1 FBN2 FBP1 FBXL22 FBXO15 FBXO31 FBXO32 FCGRT FCRLB FGD6 FGF13 FGF2 FGF7 FGFR2 FGFR3 FGG FIBIN FIG4 FIGN FIGNL2 FLI1 FMO4 FMOD FNDC11 FOLR3 FOS FOXA2 FOXD1 FOXD3 FOXD4 FOXI1 FOXL2 FOXL2NB FOXO1 FOXQ1 FOXS1 FPGT-TNNI3K FRAS1 FRMD4A FRMD5 FRY FSCN2 FTCD FTCDNL1 FUCA1 FYB1 FZD8 GADD45A GADD45G GAL GALNT11 GALNT12 GALNT15 GALNT16 GALNT18 GAS2 GAS2L2 GATA6 GATM GBP1 GBP2 GCSAM GDF15 GEM GEMIN8 GFI1 GFPT2 GGT5 GGTLC1 GGTLC2 GINS2 GJA5 GJA8 GLI3 GLIPR1L2 GLIPR2 GLP2R GLRX GLUL GLYATL1 GMPR GNG3 GOLGA6L6 GOLPH3 GORAB GP1BB GPC4 GPM6B GPNMB GPR137C GPR143 GPR171 GPR27 GPR35 GPR84 GPRIN2 GPT GPX7 GRAMD2A GRB10 GREM1 GREM2 GRHL1 GRIA3 GRIK2 GRINA GRK4 GRTP1 GSC GSN GSTA2 GSTA4 GSTA5 GSTM2 GSTM3 GTF2IRD2 GTF2IRD2B GUCA1B GUCY1A1 GUCY1A2 H1-0 H2BC18 H2BC21 H4C13 H4C16 H6PD HAAO HAGHL HAND2 HAPLN3 HAS1 HAS3 HAUS2 HBA2 HBB HCAR1 HCAR3 HDAC5 HDX HECW2 HERC6 HES2 HESX1 HEXD HEY1 HIC2 HILPDA HIPK2 HIVEP3 HLA-DMA HLA-DMB HLA-DPA1 HLA-DPB1 HLA-DQB1 HLA-DRA HLA-DRB1 HLA-DRB4 HLA-DRB5 HLX HMGCS1 HNMT HOOK1 HOPX HOXA3 HOXA6 HPDL HRCT1 HRG HS3ST3B1 HSD17B2 HSPA12A HSPA6 HTR1D HYAL1 HYCC1 ID2 IER3 IFI16 IFI27 IFI44 IFI44L IFI6 IFIT1 IFIT2 IFIT3 IFITM1 IFT122 IFT43 IFT57 IFT70A IFT80 IGDCC4 IGFBP2 IGFBP4 IGFBP5 IGFBP7 IGSF1 IGSF23 IL11RA IL12A IL13RA2 IL15 IL15RA IL17RB IL17RC IL18R1 IL1A IL1B IL1R2 IL20 IL21R IL22RA2 IL23A IL33 IL36G IL37 IL4I1 IL6 IL6R INHBB INHBE INPP4B INPP5B INPP5J INSIG1 INSYN2B IQCE IQCF1 IQCN IRAG1 IRX1 IRX3 ISM1 ITGA2 ITGA4 ITGA7 ITGB8 ITIH4 ITLN2 ITPK1 ITPR1 ITPR2 JAG2 JAKMIP3 JCAD KANK1 KANK3 KATNAL2 KAZALD1 KBTBD8 KCNB2 KCNG3 KCNH8 KCNIP3 KCNJ16 KCNJ2 KCNJ8 KCNK2 KCNK5 KCNQ1 KCTD8 KIAA1217 KIAA1549L KIAA1614 KIF21B KIF26A KIF3C KIF7 KIR2DS4 KIRREL3 KLC3 KLF6 KLF8 KLHDC9 KLHL15 KLHL22 KLHL24 KLHL29 KLHL41 KLHL9 KPNA7 KRT13 KRT14 KRT15 KRT17 KRT19 KRT34 KRT39 KRT5 KRT79 KRTAP10-5 KRTAP13-4 KRTAP4-1 KRTAP4-7 KSR1 KYNU LACC1 LAMA1 LAMA3 LAMA4 LAMB2 LBH LCA5L LCK LCP1 LEF1 LEMD1 LEPR LETM2 LGALS3BP LGALS7 LGR6 LHFPL5 LHX2 LHX4 LHX6 LIFR LILRB3 LIMCH1 LIN52 LIPG LIX1L LMCD1 LMO1 LMO2 LOC389831 LOX LOXL4 LPA LPIN1 LRFN1 LRFN4 LRG1 LRIG1 LRP3 LRP4 LRRC24 LRRC28 LRRC3C LRRC40 LRRC73 LRRC8C LSP1 LTBP1 LTBP3 LTC4S LY6D LYPD6 LYPLAL1 LYRM9 LYST MAGI2 MAN1A1 MAP1B MAP1LC3B MAP2 MAP3K12 MAP3K7CL MAP3K8 MAP4K1 MAP6 MAPK4 MARCKSL1 MARK1 MAST2 MAST4 MATN2 MATN3 MB21D2 MBD5 MBTPS2 MCF2L MCM10 MCUB MDFIC MDH1B ME1 ME3 MECOM MED10 MEGF8 METTL9 MFAP4 MFGE8 MGAT5B MGP MIA2 MID2 MINDY4 MLLT3 MMD MME MMP1 MMP16 MMP23B MMP24 MMP25 MMP7 MMP9 MOK MORN1 MRAS MRGPRF MRPL30 MRPS17 MRPS30 MS4A18 MSANTD3-TMEFF1 MSLN MSRB2 MSRB3 MST1 MTAP MTFR1L MTHFD1L MTHFR MTMR12 MTSS1 MTUS1 MUC1 MUC2 MUC20 MUC6 MVB12B MX1 MXD1 MXD4 MYBPH MYCBPAP MYCL MYEF2 MYH15 MYLK MYO10 MYO15A MYO15B MYO7A MYO7B MYZAP NAALADL2 NADK2 NALF2 NAV2 NAV3 NBPF6 NCF2 NCS1 NDRG1 NDRG2 NEB NEDD9 NEK11 NEO1 NEURL3 NFASC NFE2L3 NFIA NFIB NGFR NID2 NINL NKPD1 NKX3-2 NKX6-1 NLGN1 NLGN4X NLGN4Y NLRC5 NLRP2 NMNAT3 NMT2 NNMT NOL4 NOS1AP NPAS3 NPHP1 NPNT NPR1 NPR3 NPY1R NPY5R NR2E1 NR4A2 NR4A3 NRCAM NRG2 NRGN NRIP3 NRP2 NSUN2 NTF4 NTN1 NTSR1 NUDT15 NUDT7 NUFIP1 NUP155 NUP62CL NUTM2A NUTM2D NWD1 NXPE3 OAS3 OBSCN ODAD4 ODAM ODF4 OFD1 OGDHL OLFML3 OLR1 OMD OPN4 OPRK1 OR10A5 OR10G8 OR1S2 OR4D11 OR4D2 OR5C1 OR5P3 OR7G1 OR8I2 ORC1 OSBP2 OSBPL5 OTUD7A OTULINL P2RX6 P2RY1 P3H2 PADI1 PADI2 PAGE2B PAIP1 PAK3 PALMD PAPPA PARP10 PARP9 PAX6 PBX1 PBXIP1 PC PCBP3 PCCA PCDH1 PCDH9 PCDHA11 PCDHA3 PCDHA4 PCDHA6 PCDHA9 PCDHB9 PCDHGA3 PCDHGC4 PCK2 PCM1 PCSK1 PCSK5 PCSK6 PDE10A PDE2A PDE3A PDE4A PDE4B PDE4D PDE4DIP PDE5A PDE7B PDE8B PDE9A PDGFC PDIA2 PDK2 PDK4 PDXP PDZD7 PDZK1IP1 PDZRN3 PECAM1 PELI2 PENK PERM1 PFN3 PGA3 PGAM5 PGBD5 PGC PGF PGGT1B PGPEP1 PHACTR3 PHC1 PHKA2 PHLDA1 PHLDB1 PI16 PID1 PIK3CD PIK3R1 PITPNM2 PKDCC PKIA PKIB PLA2G7 PLA2R1 PLAU PLBD1 PLCB1 PLCB4 PLCD1 PLCD4 PLCH1 PLCL2 PLCXD3 PLD1 PLEKHA4 PLEKHB1 PLEKHM3 PLEKHO1 PLEKHS1 PLGLB1 PLLP PLSCR4 PLTP PLXDC2 PLXNA2 PMAIP1 PMP22 PNPLA4 PNPLA7 PNRC1 POLR2F POLR3G PON3 POU4F1 POU4F3 PPARG PPARGC1A PPBP PPFIA4 PPIE PPL PPM1K PPP1R14C PPP2R2C PPP2R5B PRDM1 PRICKLE1 PRICKLE4 PRKAA1 PRL PRM2 PROS1 PRPH PRPS1L1 PRR16 PRR5-ARHGAP8 PRR5L PRSS2 PRSS21 PRSS3 PRUNE2 PRX PSAP PSAT1 PSD3 PSG8 PSMF1 PSTPIP2 PTGDS PTGER4 PTGFR PTGS1 PTHLH PTP4A3 PTPRCAP PTPRF PTPRK RAB15 RAB26 RAB4A RAB7B RAB9B RAD1 RAD54B RADX RAET1E RAG1 RAI14 RAPGEF5 RASGEF1A RASGEF1B RASGRP1 RASL10A RASL10B RASL11A RASL11B RB1 RBFOX2 RBM11 RBMS3 RBP4 RCAN2 RECK RELL1 REPS2 RERG RFLNA RFLNB RFPL4B RFTN1 RFX8 RGS11 RGS7 RHEBL1 RHOBTB2 RHOD RHOH RIMOC1 RIMS4 RLN1 RNF125 RNF141 RNF144A RNF150 RNF152 RNF175 RNF2 RNF39 RNLS ROPN1 ROR1 ROR2 RORC RPGRIP1L RPRM RPS6KA2 RRAGD RRM2 RSPH1 RSPH14 RSPH9 RSPO3 RSU1 RTL5 RTL8B RTL9 RTP3 RUBCNL RUNX2 RUNX3 RXFP3 RYR2 S100A12 S100A3 S100A8 S100A9 S1PR1 SAA1 SAA2 SAA4 SACK1A SACS SALL2 SALL4 SAMD11 SAMD13 SAMD5 SAMSN1 SARM1 SAT1 SAXO5 SBSN SBSPON SCAMP5 SCARA3 SCARF1 SCARF2 SCG2 SCML2 SCN1A SCN3B SCNN1A SCNN1G SCRG1 SDC4 SDR16C5 SDR42E1 SEC14L4 SEC31B SECTM1 SELENBP1 SEMA3A SEMA3C SEMA3F SEMA4D SEMA5B SEMA7A SERBP1 SERP2 SERPINA3 SERPINA5 SERPINB2 SERPINB3 SERPINB4 SERPINB9 SERPINI1 SETBP1 SFN SFRP1 SFTPD SFXN1 SH2B3 SH2D2A SH3BGRL2 SH3GL2 SH3GL3 SH3PXD2B SH3TC1 SHANK3 SHC2 SHC3 SHC4 SHLD1 SHROOM2 SIAE SIM2 SIPA1L2 SIRAL2 SIRPA SIRT4 SKP2 SLA SLC12A7 SLC16A10 SLC16A14 SLC16A6 SLC1A4 SLC22A23 SLC22A4 SLC23A1 SLC25A18 SLC25A27 SLC25A34 SLC25A42 SLC25A45 SLC26A1 SLC26A11 SLC27A1 SLC28A1 SLC2A10 SLC2A5 SLC2A8 SLC37A2 SLC39A11 SLC39A8 SLC43A2 SLC49A3 SLC4A5 SLC4A8 SLC51A SLC52A3 SLC5A11 SLC5A9 SLC67A1 SLC6A18 SLC7A11 SLC8A1 SLCO2A1 SLCO2B1 SLITRK4 SLITRK6 SMAD6 SMAGP SMARCD3 SMIM5 SMO SMOC1 SMPD1 SMURF1 SNAI2 SNCAIP SNPH SNRPA1 SNX10 SNX22 SOBP SOD2 SOHLH2 SORBS1 SORBS2 SORL1 SORT1 SOSTDC1 SOWAHD SOX15 SOX5 SOX7 SP140L SP8 SPANXA1 SPANXB1 SPATA6L SPATA7 SPATA9 SPATS2L SPINK13 SPINK4 SPINT3 SPIRE1 SPMIP9 SPOCD1 SPOCK2 SPON2 SPRR2A SPRR2D SPRR2E SPRY1 SPTBN5 SPTLC3 SPX SRD5A1 SSC5D ST3GAL5 ST6GAL1 ST6GAL2 ST6GALNAC2 ST6GALNAC3 ST8SIA4 STAC2 STAM STAT4 STAT5A STEAP4 STING1 STK36 STOM STON1 STRC STRIP2 STRN STX19 STX2 STXBP6 STYK1 SUB1 SULF2 SULT1E1 SULT2B1 SUN3 SUSD2 SUSD4 SUSD5 SVEP1 SWSAP1 SYK SYN2 SYNE1 SYNGR1 SYNPO SYT12 SYT14 SYT15 SYT17 SYT8 SYTL3 TAFA3 TAGLN TAPBPL TARS1 TBX10 TBX2 TBX3 TC2N TCAF2 TCEA2 TCEAL8 TCEAL9 TCEANC TCF7 TCF7L1 TCN1 TCP11L2 TCTN1 TDRD6 TENT4A TENT5B TENT5C TEX13B TEX15 TFCP2L1 TFDP3 TFEB TFF3 TG TGFA TGFB2 TGFB3 TGIF2 TGM2 THAP5 THBS1 THNSL1 THNSL2 THRA THSD4 THSD7A TIGAR TIGD3 TIMP2 TIMP3 TJP3 TKFC TLE2 TLE6 TLR2 TLR5 TLX2 TM4SF19 TM6SF2 TM7SF2 TMBIM4 TMC4 TMC5 TMC7 TMEM100 TMEM117 TMEM121 TMEM125 TMEM140 TMEM145 TMEM154 TMEM169 TMEM171 TMEM190 TMEM231 TMEM236 TMEM25 TMEM37 TMEM38A TMEM45A TMEM52 TMEM61 TMEM74 TMEM8B TMEM92 TMSB15B TMT1A TNFAIP2 TNFAIP6 TNFRSF10C TNFRSF11B TNFRSF14 TNFRSF9 TNFSF10 TNFSF13 TNFSF9 TNIK TNNC2 TNNI2 TNNT2 TNS2 TNXB TOX2 TP53AIP1 TP53INP2 TP63 TPM3 TPPP TPPP3 TPRG1 TRABD2A TRANK1 TRHR TRIB2 TRIB3 TRIL TRIM2 TRIM3 TRIO TRPS1 TRPT1 TSHZ2 TSNARE1 TSNAXIP1 TSPAN1 TSPAN13 TSPAN15 TSPAN18 TSPAN2 TSPAN7 TSPAN9 TSPOAP1 TSPYL5 TSSK4 TTC21A TTC22 TTC7B TTLL7 TUB TUBAL3 TUBB8 TXLNB TXNDC17 TYSND1 UBA7 UBE2L6 UCHL1 UCN UCP2 UNC5B UNC5C UPK3A USP27X USP46 UST VAC14 VASH1 VAV2 VAV3 VGLL2 VIPR1 VN1R1 VOPP1 VPS35L VSIG10L VSNL1 VSTM2L VWA5A VWA5B2 WBP2NL WDR4 WDR86 WFDC2 WHRN WIPI1 WNT11 WNT5B WNT6 WNT7B WT1 WTIP XAF1 XYLT1 YBX1 YPEL1 YPEL2 YWHAG ZAP70 ZBED1 ZBED2 ZBTB16 ZBTB20 ZBTB38 ZCCHC18 ZCCHC24 ZDHHC23 ZER1 ZFAND4 ZFHX2 ZFHX4 ZFP14 ZFP36L1 ZG16B ZIC1 ZMYND12 ZNF114 ZNF135 ZNF154 ZNF177 ZNF20 ZNF211 ZNF214 ZNF25 ZNF251 ZNF256 ZNF264 ZNF266 ZNF287 ZNF30 ZNF304 ZNF345 ZNF362 ZNF382 ZNF385B ZNF404 ZNF417 ZNF419 ZNF44 ZNF45 ZNF470 ZNF493 ZNF497 ZNF513 ZNF518B ZNF521 ZNF527 ZNF540 ZNF547 ZNF548 ZNF554 ZNF556 ZNF608 ZNF658 ZNF671 ZNF697 ZNF704 ZNF711 ZNF773 ZNF776 ZNF790 ZNF814 ZNF837 ZNF862 ZP3 ZP4 ZRSR2 ZSCAN18 ZSWIM8
